Paper: PMC12292087
Gene lists read by software from the paper's tables and supplementary files (Rummagene). Names were converted to human gene symbols, whatever the organism studied; row order is not kept.

Column: behavsci-15-00908.nxml-Table_10-Child
Genes (5): C4A, C3, C6, C5, C2
